Paper: PMC12627399
Source: Rummagene, which extracts columns of genes from supplementary tables. Genes are given as human symbols even where the study used another organism, and not in the table's order.

Column: main.nxml-Table_2-Antibodies
Genes (8): ACAN, GAPDH, HMOX1, MMP13, OGT, PTGS2, SLC40A1, SLC7A11
